Paper: PMC3170233
Gene lists read by software from the paper's tables and supplementary files (Rummagene). Names were converted to human gene symbols, whatever the organism studied; row order is not kept.

Column: 1465-9921-12-109.nxml--Gene_symbol
Caption: co-cultured with pulmonary arterial fibroblast-like cells (Figure 5B). The 15 decreased genes were ANXA5, BCL**2**  Endothelial Cell Biology PCR ArrayANXA5BCL2CDH5COL18A1CX3CL1ITGA5ITGAVITGB1MMP1NPPBPGFPLA2G4CPLAURHOBSOD1
Genes (15): ANXA5, BCL2, CDH5, COL18A1, CX3CL1, ITGA5, ITGAV, ITGB1, MMP1, NPPB, PGF, PLA2G4C, PLAU, RHOB, SOD1
